Gene lists read by software from the paper's tables and supplementary files (Rummagene). Names were converted to human gene symbols, whatever the organism studied; row order is not kept.

Genes (33): CA12, CCL23, CCL7, CH25H, CREG2, CXCL3, CXCL5, CYP3A5, DCUN1D3, ENO2, FAM124A, GLI3, IL17RB, IL1A, IL6, IL7R, ITGB3, KCNJ15, KCNN3, LAMA3, MAP1LC3C, MMP1, MMP12, NDP, NRN1, NTSR1, PLEKHA7, PPBP, SIGLEC12, SLAMF1, SLC16A10, STRIP2, TREML2
Column: pnas.2107394119.sd02.xlsx-Hoja1-Unnamed_2

Genes (95): ADAR, BAG3, BST2, CASP1, CAV1, CCL2, CCL4, CCL5, CD69, CD70, CD80, CD86, CDKN1B, CIITA, CRP, CXCL10, EGR1, EIF2AK2, GBP1, HELZ2, IER3, IFI27, IFI30, IFI35, IFIH1, IFIT1, IFIT2, IFIT3, IFITM1, IFITM2, IFITM3, IFNA1, IFNA2, IFNA4, IFNAR1, IFNAR2, IFNB1, IFNE, IL10, IL15, IL6, IRF1, IRF2, IRF3, IRF5, IRF7, IRF9, ISG15, ISG20, JAK1, JAK2, KCNE4, LGALS3BP, MRGPRF, MX1, MX2, MYD88, NMI, NOS2, OAS2, OASL, PARP12, PARP14, PML, PNPLA6, POLR1G, RHOD, RIGI, RNF213, RTP4, SAMD9L, SH2D1A, SLFN5, SOCS1, STAT1, STAT2, STAT3, TAP1, TAP2, TICAM1, TIMP1, TLR3, TLR7, TLR8, TLR9, TNFSF10, TOR3A, TRAF3, TRIM21, TRIM25, TYK2, UBC, VEGFA, WDR43, XAF1
Column: pnas.2107394119.sd02.xlsx-Hoja1-Unnamed_4

Genes (1036): A4GNT, ABCC3, ABHD12B, ABHD2, ABTB2, ACAD8, ACER3, ACKR3, ACO1, ACOT7, ACOX2, ACSL3, ACSL4, ACSM1, ACSM3, ACTB, ACTG1, ACTN1, ACTN4, ACVRL1, ACYP1, ADAM12, ADAMTS6, ADAMTSL2, ADAMTSL4, ADARB1, ADCY4, ADGRB1, ADGRE5, ADGRG5, ADORA1, AGFG2, AICDA, AK1, AK9, AKAP5, AKR1C3, ALAS1, ALCAM, ALDH18A1, ALDH1A2, ALDH2, ALOX5AP, ALPK3, AMPD2, ANK2, ANKRD28, ANKRD35, ANO10, ANO7, ANP32E, ANXA1, ANXA11, ANXA3, AOC3, AP1G2, AP1M2, AP1S1, AP4E1, AP5B1, APBB2, APLP2, APOBEC3B, APOL4, APOLD1, APP, AQP3, AR, ARAP3, ARHGDIB, ARHGEF16, ARHGEF28, ARHGEF3, ARHGEF35, ARHGEF39, ARL4A, ARMH1, ARPC1B, ARPC2, ARPC5L, ARRDC4, ASB1, ASIC3, ASPM, ATAD5, ATG9B, ATL1, ATP1A1, ATP1B2, ATP1B3, ATP23, ATP2B2, ATP2B4, AURKA, AURKB, B3GALNT1, B3GNT5, B4GALT2, B4GALT6, BACE1, BAG3, BIRC5, BLM, BMP1, BMP8B, BOLA3, BPI, BPNT2, BRCA2, BRME1, BSPRY, BTBD3, BUB1, BUB1B, BYSL, BZW2, C15orf62, C16orf54, C1orf122, C1orf226, C5orf34, C7orf57, CA11, CACNA2D4, CACNB3, CALHM2, CAMK1, CAMSAP3, CAPN11, CARMIL1, CASP8, CAVIN1, CBFB, CBR3, CBX2, CBX5, CBX8, CCDC102B, CCDC34, CCDC40, CCDC57, CCDC86, CCDC88A, CCL17, CCL22, CCL24, CCNA2, CCNB1, CCNB2, CCND2, CCND3, CCNE2, CCR2, CCSAP, CCT5, CD101, CD109, CD151, CD1B, CD300C, CD55, CD58, CD69, CD82, CDA, CDC20, CDC25C, CDC37, CDC42BPA, CDC45, CDC6, CDCA2, CDCA3, CDCA5, CDCA8, CDK14, CDK2, CDK20, CDK5, CDKL1, CDKN2A, CDKN3, CDS1, CDT1, CEACAM1, CEACAM16, CEACAM19, CEACAM21, CEACAM8, CECR2, CENPF, CENPH, CENPK, CENPM, CENPQ, CENPX, CEP112, CEP152, CEP55, CES4A, CFAP263, CHAF1A, CHAF1B, CHCHD7, CHCT1, CHD1L, CHI3L2, CHRNA5, CHRNE, CHST10, CIT, CKAP2L, CKAP4, CKLF, CLBA1, CLCN2, CLCNKA, CLDN7, CLDN9, CLEC11A, CLEC12A, CLEC12B, CLEC5A, CLIC4, CLPB, CLSPN, CLTCL1, CMAS, CMTM2, CNIH4, CNOT12, COL15A1, COL22A1, COL26A1, COPG2, COQ3, CPD, CPE, CPNE6, CRACR2B, CRIP1, CRYBG1, CSF1, CSPG5, CSRP1, CSRP2, CSTA, CTNNAL1, CTSG, CTSW, CXCR2, CXXC5, CYB5R2, CYCS, DBN1, DBR1, DCAF7, DCLK2, DCSTAMP, DCTPP1, DDA1, DDIAS, DEPDC1, DES, DGAT2, DGKG, DGKH, DHRS4L2, DIAPH1, DIAPH3, DIPK1A, DIRAS2, DKK2, DLGAP3, DLGAP5, DNAH14, DNAH3, DNAJA4, DNAJB5, DNAJC6, DOCK10, DOCK8, DONSON, DRP2, DSP, DTL, DYNC2H1, DYNC2I2, DYNLT5, DZIP1L, E2F1, E2F2, EAF2, EBP, ECT2, EDEM1, EEF1E1, EFNB1, EFR3B, ELANE, ELFN1, ELOB, ELOVL3, EME1, EML4, ENHO, ENO3, ENTHD1, ENTPD7, ERCC6L, ERFE, ERMP1, ERP27, ESPL1, EXO1, EXOC6, EXT1, EYA3, EZH2, EZR, F3, F5, FAIM2, FAM111B, FAM135B, FAM209B, FANCA, FANCD2, FANCE, FANCI, FAR2, FBP1, FBXL16, FBXO15, FBXO45, FCRLB, FEN1, FFAR4, FGD5, FGFR1, FGFR3, FGFRL1, FHL3, FHOD1, FICD, FIG4, FIGNL1, FILIP1L, FKBP1A, FLNA, FLNB, FLOT2, FLT1, FN1, FOCAD, FOSL1, FRAT1, FRAT2, FSD1L, FST, FUT7, G6PD, GABARAPL1, GABRR2, GALNS, GALNT12, GATA3, GCA, GCNT1, GCNT2, GEM, GFI1, GFOD1, GINS2, GINS3, GINS4, GJB2, GJB6, GK5, GLB1L2, GLDN, GLIPR2, GLIS2, GLRX, GLTPD2, GMFG, GOLGA8A, GOLM1, GPC1, GPCPD1, GPR161, GPRIN3, GPSM2, GPT, GPX3, GPX7, GRK6, GSE1, GSTO1, GSTO2, GTSE1, GXYLT2, H2AX, H2AZ1, HASPIN, HDGFL3, HEG1, HIPK2, HJURP, HK3, HMBS, HMCES, HMGB2, HMGN2, HMMR, HOMER1, HOXA1, HP, HPGD, HROB, HYAL2, HYAL3, IARS1, ICAM2, IGFBP2, IGFBP6, IGSF3, IGSF9, IL17C, IL17RA, IL1RAP, IL1RN, IL20RB, IL2RG, IL36B, IL36RN, INHBA, INO80C, INPP1, IQSEC2, ISL2, ITGA6, ITGAL, ITGAM, ITGB2, ITPKA, ITPR1, JAG1, JHY, JPH4, KAZALD1, KAZN, KCNC3, KCNH3, KCNK13, KCNK6, KCNMB1, KCTD10, KCTD9, KDELR3, KDM1B, KIAA1958, KIF11, KIF14, KIF15, KIF18A, KIF18B, KIF20A, KIF23, KIF2C, KIF3B, KIF4A, KIFC1, KLF4, KLK1, KNSTRN, KNTC1, KRT79, KRT8, LAMA5, LAMP5, LAMTOR2, LANCL3, LASP1NB, LAT2, LBR, LCLAT1, LCN12, LCP1, LDHAL6B, LDLR, LDLRAP1, LFNG, LIF, LIG3, LILRA5, LIN7A, LMNB1, LMO2, LMO4, LNPEP, LONRF1, LPAR3, LPIN1, LPL, LPO, LRG1, LRP4, LRP8, LRRC75A, LRRC8A, LRRC8C, LSM6, LST1, LTA4H, LYAR, LYZ, MAGEF1, MAMLD1, MAOB, MAP1S, MAP2K3, MAP2K6, MAP4K2, MAP4K5, MAPKAPK3, MARCHF3, MCEMP1, MCL1, MCM10, MCM4, MCM5, MCM8, MED31, MEGF9, MEIS3, MELK, METTL9, MFGE8, MFSD6, MGAM, MGAT3, MGST1, MICALL2, MINAR1, MINK1, MINPP1, MKI67, MLKL, MLLT11, MLXIPL, MMP8, MND1, MNDA, MOSPD3, MPC2, MPND, MPZL2, MPZL3, MRTO4, MSC, MSH6, MSI2, MT-CO3, MTBP, MTCL1, MTFR2, MTHFD2, MTMR11, MTX1, MTX2, MXD3, MYADM, MYB, MYBL2, MYC, MYCBP, MYD88, MYL6, MYO1B, MYO6, MYOF, MYOZ1, MYRF, MZT1, NAP1L5, NCAPG, NCAPG2, NCDN, NCEH1, NCLN, NDC80, NDRG2, NDST1, NECTIN1, NEDD9, NEK2, NEK6, NETO2, NEURL1, NEURL1B, NEXN, NFE2, NFKBID, NHLH1, NHSL3, NIBAN1, NLRC4, NLRP2, NOMO1, NOPCHAP1, NOS1AP, NPAS2, NPBWR1, NR2F6, NRCAM, NRGN, NUDT4, NUF2, NUP42, NUP88, NUS1, OIP5, OLR1, OPN3, OR52K1, OR6K3, ORC1, OTUD7B, OVCH1, P2RX1, P4HA3, PABIR2, PACSIN2, PALLD, PAPSS1, PAQR5, PARM1, PARP3, PCGF2, PCK2, PCLAF, PCNX2, PCOLCE2, PCP2, PCYOX1L, PDE1B, PDE6H, PDE9A, PDGFA, PDGFRA, PDGFRB, PDIA4, PDLIM1, PDLIM4, PDLIM7, PDP2, PDZD7, PEAR1, PELO, PEMT, PEX14, PFDN1, PFN1, PGAM1, PGD, PHACTR2, PHF19, PHGDH, PIF1, PIK3CB, PIMREG, PIP5KL1, PITPNC1, PITPNM3, PITX1, PKIA, PKMYT1, PKP2, PLA1A, PLAC8, PLBD1, PLEK2, PLEKHF1, PLK1, PMEPA1, PNP, PNPLA1, PNPO, POC1A, POLD1, POLD4, POP1, PPA2, PPARD, PPARG, PPFIBP1, PPIL1, PPM1M, PPP1R13B, PPP1R17, PRAM1, PRIM1, PRKAR2B, PROCR, PROS1, PRR15, PRR16, PRRG1, PRUNE2, PSD4, PSMC3IP, PSRC1, PTGS1, PTK2, PTK2B, PTPMT1, PTPN22, PTPN7, PTPRM, PTPRO, PTTG1, PVR, QPCT, RAB13, RAB17, RAB27A, RABL3, RAC2, RAC3, RACGAP1, RAD54L, RAP1GAP, RARA, RASD1, RASGEF1A, RASGRP2, RBFOX2, RBMS2, RCL1, RECK, RELL2, RETN, RFC3, RFC4, RFC5, RFLNB, RGCC, RGS16, RGS19, RHBDD2, RHBDL3, RIMBP3, RIMBP3B, RINL, RIPOR2, RMI1, RMI2, RMND1, RNASE2, RNASE3, RNF41, RNF7, ROGDI, ROPN1L, RPA3, RPS6KA1, RRM1, RRP12, RSPH3, RTN1, RTN4RL2, RTTN, RUFY4, RUVBL1, S100A13, S100A16, S100A3, S100A4, S100A5, S100A6, S100A8, S1PR3, S1PR4, SAC3D1, SACK1D, SACK1G, SAMHD1, SANBR, SAP30, SAPCD2, SASS6, SAV1, SBK3, SCG5, SCN9A, SEC14L2, SELENON, SEMA3C, SENP3, SEPTIN8, SERPINB10, SERPINB8, SERPINE1, SESN2, SFMBT1, SGCB, SGMS2, SGO1, SGO2, SH2B2, SH3BGRL3, SH3BP1, SH3BP5, SHANK3, SHCBP1, SHPK, SHROOM4, SIGLEC16, SIMC1, SIRAL1, SKA3, SLC12A6, SLC12A8, SLC12A9, SLC16A2, SLC19A1, SLC1A2, SLC1A7, SLC20A1, SLC22A31, SLC25A22, SLC25A25, SLC25A40, SLC26A6, SLC28A3, SLC30A3, SLC35B4, SLC36A4, SLC39A11, SLC39A14, SLC44A2, SLC45A1, SLC45A3, SLC6A11, SLC75A1, SLC7A5, SLC7A6, SLC8A1, SLC9A5, SLC9A7, SLF1, SLFN13, SMCO4, SMTN, SNUPN, SNX20, SNX32, SOBP, SORT1, SOWAHC, SPA17, SPAG5, SPARC, SPATA33, SPC24, SPC25, SPI1, SPINDOC, SPINK1, SPINT1, SPIRE2, SPN, SPR, SPTAN1, SPTBN5, SQOR, SRGN, SRPX2, SRSF12, SSBP3, SSC4D, ST14, ST3GAL2, ST3GAL6, ST6GALNAC3, ST6GALNAC4, ST6GALNAC6, STAC, STAC2, STARD4, STIM2, STING1, STN1, STON2, STPG1, STXBP2, SULT1B1, SUN2, SUSD3, SUV39H2, SVIL, SYCE2, SYNC, SYTL1, TACC3, TACSTD2, TAGLN2, TAPT1, TARP, TARS1, TBC1D10C, TBC1D31, TBL2, TBXA2R, TCF7L2, TCIRG1, TCTN2, TEAD3, TESMIN, TFR2, TGFA, TGM2, TGM3, THBS3, THBS4, THYN1, TICRR, TIGD1, TIPIN, TK1, TLCD2, TLE1, TLE6, TM4SF1, TMED3, TMEM102, TMEM106C, TMEM167A, TMEM170B, TMEM273, TMEM38B, TMEM44, TMEM79, TMEM97, TMPO, TMTC2, TMX3, TNFRSF10A, TNFRSF10B, TNFRSF10D, TNFRSF12A, TNFSF14, TNS2, TOMM40, TOX, TP53I11, TP53I13, TPK1, TPM2, TPM4, TPMT, TPX2, TRABD, TRAF3IP2, TRAIP, TRAPPC14, TRIM54, TRIM59, TRIM7, TRIM71, TRMT6, TROAP, TRPV1, TRPV2, TSEN2, TSGA10IP, TSPOAP1, TTC39B, TTC39C, TTK, TUBB, TUBB4B, TUBB6, TUBG1, TXNDC17, TYK2, TYMS, TYRO3, UAP1, UBE2C, UBE2J1, UBE2T, UBXN2B, UCK2, UGGT2, UHRF1, UNC5B, UPP1, USP25, UST, VANGL2, VASH1, VASP, VIM, VPS37B, VPS37C, VSIG4, VSTM4, VWA7, VWA8, WDR76, XK, XRCC2, XXYLT1, YES1, YRDC, ZBED11, ZBTB7C, ZBTB8A, ZDHHC13, ZDHHC19, ZDHHC21, ZDHHC3, ZDHHC9, ZFHX2, ZFP92, ZGRF1, ZMYND10, ZNF213, ZNF215, ZNF300, ZNF334, ZNF367, ZNF692, ZNF804A
Column: pnas.2107394119.sd01.xlsx-K-means_clusters-SI_Dataset_S1_List_of_genes_present_in_the_K-means_clusters

Genes (493): ABCA1, ABCA5, ABCC2, ABLIM1, ACP2, ADA, ADAM17, ADAM28, ADAMDEC1, ADAMTS10, ADGRE1, ADGRE2, ADGRG1, ADTRP, AKNA, ALDH3A1, AMPD3, ANKRD37, ANO9, AOAH, APBA3, ARG2, ARHGAP24, ARHGAP26, ARHGEF11, ARID5A, ARL14EP, ARL5B, ARNT2, ARRDC2, ATOX1, ATP11C, ATP13A3, ATP6V1C1, ATP8B2, B4GALT1, BACH1, BATF, BBS12, BCAS3, BCL11B, BCL3, BCL9L, BICDL1, BIRC3, BLK, BLTP3A, BNIP3L, C1S, C1orf21, C3, C3AR1, C8orf88, CADM1, CAMK1G, CAPS2, CARM1, CARMIL2, CCDC69, CCL4, CCR7, CD2, CD247, CD3D, CD3G, CD47, CD48, CD5, CD6, CD7, CD81, CD8A, CD8B, CDC14B, CDC42BPG, CDC42SE2, CDKN1C, CDYL2, CELSR1, CEMIP, CEP135, CEP19, CERK, CIC, CISD2, CLDN4, CLEC4E, CLIC5, CLMN, CLTC, CMIP, CMKLR1, CNDP2, CNGB1, CNKSR1, CNR2, CNTNAP1, COL5A1, COLGALT2, COX6B2, CPAMD8, CPNE7, CPQ, CPT1A, CREBL2, CRIM1, CST7, CTSK, CTSL, CTSS, CXCL13, CXCR3, CXCR4, CXCR6, CYBC1, CYRIA, DACT1, DAPK1, DDR1, DENND5A, DEPP1, DICER1, DLG3, DLL1, DNAJC25, DNM3, DOCK4, DOCK9, DRAM1, DRC10, DRC4, DSE, DTNB, DTNBP1, DUSP10, DYSF, ELL2, EOMES, EPG5, EPHB4, ERCC6, ERN1, ERO1B, ETS1, F2R, FAM168A, FAS, FASLG, FCER1G, FCHO2, FCHSD1, FCRL3, FCRL5, FEZ1, FLT4, FNBP1, FPGS, FTH1, FZD5, FZD7, G3BP1, GAD1, GADD45B, GALC, GIPR, GJA3, GK, GLIS3, GNA13, GNLY, GOLGA4, GOLGA8H, GPR137, GPR137B, GPR157, GPR160, GPR162, GPR171, GPR173, GPR174, GPR31, GPR33, GPR85, GPRIN1, GRAP2, GRB2, GRINA, H1-0, HBP1, HDC, HIP1R, HIVEP1, HIVEP2, HLA-C, HOPX, HPN, HRH2, HS3ST3B1, HSPA13, ICOS, IFITM1, IFITM2, IFNAR2, IFNGR2, IGF2R, IKZF3, IL10RB, IL13RA1, IL1R1, IL23R, IL2RB, ILDR1, IRAK2, ISG20, ITIH1, JAK1, KAT6A, KBTBD2, KCNA3, KCNH4, KCNJ10, KCNJ11, KEL, KIZ, KLF1, KLF6, KLHL6, KLRB1, KLRC1, KLRD1, KRT36, LAPTM4A, LBH, LCK, LHFPL2, LILRA1, LILRB1, LILRB2, LILRB3, LILRB4, LIMD1, LIMK2, LRATD2, LRRC25, LRRC32, LRTOMT, LXN, LYN, LYSMD1, LZTS2, MAFB, MAK, MAL, MAP3K8, MAPK11, MCAM, MCTP1, MED13L, MET, MFAP5, MGAT4A, MIDEAS, MLLT6, MMP14, MNMIP1, MS4A1, MS4A7, MYCL, MYL6B, MYO1A, MYO1G, NADK, NAMPT, NARF, NBPF19, NBPF26, NCK1, NFE2L3, NFIL3, NFKB1, NFKBIA, NHS, NKG7, NLGN2, NLRP6, NMT2, NOTCH1, NOTCH2, NOTCH2NLA, NSG1, NSMAF, NUP62, OTUD1, P2RY10, PAFAH1B3, PANX1, PBX4, PDE4D, PDE4DIP, PDE6G, PDK3, PEDS1, PELI2, PFKFB3, PFN2, PGGHG, PHF23, PHLPP2, PIK3AP1, PIM2, PLA2G4C, PLAGL2, PLEKHB1, PLEKHF2, PLEKHM3, PLIN2, PLXNC1, PLXND1, PNKD, PNMA2, PNRC1, POU2F2, PPIF, PPP1R15A, PPP1R16B, PREX1, PRKCQ, PRNP, PRRG2, PSENEN, PTGIR, PTPN2, PTPRJ, QKI, RAB39B, RAB5A, RAD23A, RALA, RAPGEF1, RASSF2, RB1, RCAN2, RELB, REM2, RESF1, RFTN1, RHEBL1, RICTOR, RLF, RND1, RNF19B, ROBO1, RUBCNL, RUNDC3A, RUNX3, SAMD3, SAMTOR, SARM1, SASH1, SBF2, SCARB2, SDC2, SDR42E1, SEC22B, SELENOM, SEMA4A, SEMA6B, SEPTIN1, SERINC1, SERPINH1, SGTB, SH3PXD2B, SIAH1, SIGLEC10, SIN3A, SIRPG, SKAP1, SLA2, SLC29A1, SLC35E3, SLC35E4, SLC38A1, SLC68A1, SLC9A8, SLCO5A1, SLFN12L, SMAP2, SMIM3, SMPDL3A, SMURF2, SNTA1, SOCS3, SOD2, SOS1, SP100, SPATC1, SPEN, SPNS2, SPOCK2, SQSTM1, SSH1, ST3GAL1, ST8SIA4, STAG1, STARD10, STARD5, STAT3, STAT4, STAT5A, STK3, SULT2B1, SUSD6, SYNE2, SYNGR2, SYT17, TACC1, TAFA4, TALDO1, TANK, TASL, TBC1D2B, TBC1D9, TBK1, TBKBP1, TC2N, TCF4, TEC, TFRC, THUMPD1, TIGD3, TIPE1, TLR1, TLR10, TMBIM1, TMEM119, TMEM138, TMEM140, TMEM150A, TMEM176A, TMEM176B, TMEM200A, TMEM268, TMIGD2, TNFAIP6, TNFRSF1A, TNFRSF1B, TNFRSF25, TNFRSF8, TNIP1, TOM1, TOR3A, TPSAB1, TPSB2, TRAF3, TRAT1, TRIB2, TRIP10, TRPV6, TSC22D3, UBASH3A, UBE2E1, UCP2, UGCG, UPK3A, UPK3B, USP27X, USP53, UVRAG, VCPIP1, VILL, VNN1, VOPP1, VPS13D, VSIG10L, WBP1L, WDFY3, WDR35, WDR45B, WNT5A, WWC3, XCL1, ZBTB10, ZBTB42, ZC3H12D, ZHX2, ZMIZ2, ZNF22, ZNF319, ZNF396, ZNF654, ZNF831, ZSWIM8, ZZEF1
Column: pnas.2107394119.sd01.xlsx-K-means_clusters-Unnamed_1

Genes (847): AAMDC, ABCB5, ABCC5, ABCD4, ABCG4, ABHD12, ABHD3, ABL1, ABTB1, ACBD5, ACBD6, ACCS, ACRBP, ACSM5, ACSS1, ACVR2B, ADA2, ADAP1, ADAT3, ADCY1, ADCY9, ADHFE1, ADI1, ADIRF, ADORA3, AFF1, AHNAK, AKAP11, AKAP6, ALDH1A1, ALDH3A2, ALKBH7, ALS2CL, AMDHD1, AMDHD2, ANGPTL2, ANKAR, ANKH, ANKRD10, AP1B1, AP1S2, AP2A2, APBA1, APH1B, APOE, APPL2, AQP11, ARHGAP17, ARHGAP22, ARHGAP25, ARHGAP45, ARHGAP5, ARHGAP8, ARHGEF12, ARID1B, ARID3A, ARL8A, ARMC7, ARMC9, ARMCX4, ARNT, ARPIN, ARRDC5, ARSD, ASIP, ASPSCR1, ASTE1, ATM, ATP6V0A1, ATP8A1, ATRN, AVPR2, B3GNT2, B3GNT8, BAALC, BBS5, BHLHE40, BIRC7, BLOC1S2, BLTP1, BNC2, BORCS7, BRMS1L, BRWD3, BST2, C10orf105, C12orf76, C16orf96, C17orf113, C17orf67, C1QC, C1orf198, C2, C22orf39, C2CD3, C3orf62, CAB39L, CALCRL, CAMK1D, CAMKK2, CARD11, CASP3, CATSPERG, CBLB, CCDC121, CCDC136, CCDC149, CCDC152, CCDC157, CCDC180, CCDC28A, CCDC43, CCDC50, CCDC81, CCDC92, CCDC9B, CCN3, CCNB3, CCNG2, CCNYL1, CCSER1, CD163L1, CD22, CD2AP, CD36, CD4, CD63, CD9, CDS2, CEBPD, CERS4, CETP, CFAP410, CFAP97, CFD, CFL2, CHCHD6, CHIC1, CHKA, CHPT1, CHST13, CIPC, CLCN7, CLEC3B, CLIC2, CMPK2, CNNM3, CNP, CNRIP1, COBLL1, CPEB2, CPLANE1, CPM, CPNE8, CPVL, CRACDL, CRBN, CREG1, CRHBP, CROCC, CRTAP, CRYL1, CRYZ, CTHRC1, CTNNBIP1, CTSA, CTSD, CTSF, CTSO, CTSZ, CTTNBP2, CYBRD1, CYFIP1, CYGB, CYP26B1, CYP27A1, CYP2U1, DACH1, DAG1, DCBLD1, DDHD1, DDX43, DEFB124, DENND6A, DEXI, DGCR6L, DGKE, DHDH, DHRS9, DIS3L, DISC1, DMXL1, DNAAF9, DNAJB9, DNASE1L3, DNASE2, DOC2A, DOCK2, DORIP1, DPEP2, DPP7, DTX1, DUSP16, DYRK1B, DYRK2, DYRK4, EDA, EDNRB, EEF1D, EEPD1, EIF4EBP3, EIF5A2, ELAPOR2, EML6, EMP2, ENDOV, ENGASE, ENOSF1, ENOX2, ENTR1, EPB41, EPHX1, EPOR, ERBIN, EVA1B, EXOC6B, FAH, FAM13A, FAM171B, FAM177B, FAM186B, FAM229A, FAM53B, FBLIM1, FBLN5, FBXL8, FBXO10, FCGRT, FECH, FEM1B, FEM1C, FER, FERRY3, FHIT, FMNL2, FN3K, FNDC5, FNIP2, FRK, FSTL4, FTL, FUCA1, FXYD5, FXYD6, FZD2, FZD6, GAB1, GALNTL6, GARNL3, GAS6, GAS7, GBE1, GCSAM, GGA2, GGPS1, GHDC, GLB1L, GM2A, GNB4, GNG7, GNPTG, GPM6B, GPNMB, GPR150, GPRC5B, GPRC5C, GPX4, GRAMD1B, GRAMD4, GRAP, GRN, GTF2F2, GTF2IRD2B, HAAO, HAGHL, HCN2, HDAC11, HDAC5, HEBP1, HECTD2, HECTD3, HELZ, HERC1, HERPUD1, HEXA, HEXD, HEYL, HFE, HGF, HGSNAT, HHIPL1, HLA-A, HLA-DMB, HMCN1, HMG20A, HMOX1, HNRNPF, HPS3, HPS4, HPSE, HS2ST1, HS3ST2, HSD17B14, HSDL2, HSF4, HSPBAP1, HTR1F, HTR7, HTRA1, HYI, IFI16, IFI44L, IFIT1, IFT81, IGF1, IHO1, IL6R, IMMP2L, IMPA2, ING4, INPP4A, IPO13, IQCK, IQGAP2, IRAK1BP1, IRF2, IRF2BP1, IRF8, ISCU, ITGA11, ITGAD, ITGB5, ITPRIPL2, JADE3, JAKMIP2, JDP2, JMY, KANK2, KANSL1L, KBTBD6, KBTBD7, KCNC4, KCNIP2, KCNJ5, KCNMA1, KCNMB4, KDM2B, KDSR, KHDRBS3, KIAA0930, KIF26B, KIFAP3, KLHDC8B, KLHL21, KLHL24, KLHL41, KMT2A, KNOP1, L3MBTL3, L3MBTL4, LAMB2, LAMP2, LEP, LGALS1, LGMN, LHX4, LILRA4, LINS1, LIPT1, LITAF, LMF1, LNX2, LOC102724474, LOC400499, LRRC3, LRRC39, LRRK1, LRRN3, LSR, LTK, LY86, LY9, LY96, LYPLAL1, MACROD1, MACROH2A1, MAD1L1, MAGEH1, MALT1, MAN1C1, MANSC4, MAP3K9, MAP4K1, MAPK12, MARCKS, MBP, METTL27, MFSD1, MFSD2A, MGAT1, MGAT5, MGLL, MICAL1, MICU3, MOAP1, MPP1, MRM2, MROH8, MTM1, MTR, MTSS1, MTSS2, MTURN, MX1, MX2, MYCBP2, MYLK4, MYO5A, MYO9B, NACC2, NAGK, NAGLU, NANP, NBN, NBPF1, NBPF10, NBPF14, NCF4, NCK2, NCOA2, NDFIP1, NECAB2, NEIL2, NEK3, NEK8, NENF, NFATC2, NFE2L2, NFIA, NFX1, NGRN, NID1, NIN, NINL, NIPAL2, NLN, NOAZFP, NPC2, NPIPA1, NPIPB5, NPL, NPM2, NQO2, NR1D1, NR1D2, NR3C2, NREP, NRP2, NTAN1, NUAK1, NUBPL, NUDT16, NUDT9, NUP85, NUPR1, NXF3, OAS1, OSBPL1A, OSBPL3, P2RX4, P3H4, PABPC4, PACS2, PAIP2B, PALS1, PAQR7, PAQR8, PARP8, PATL2, PATZ1, PAX8, PBLD, PCDHGB5, PCDHGB6, PCYOX1, PDE3A, PDE6B, PDGFB, PDGFRL, PDP1, PDPR, PDXDC1, PDXP, PEAK1, PEPD, PEX11G, PFKM, PGBD1, PHF7, PHYHD1, PHYHIP, PIGA, PIK3IP1, PIK3R1, PIK3R6, PIR, PITHD1, PKD2L1, PLBD2, PLCG1, PLCL1, PLD3, PLEKHA1, PLEKHA2, PLEKHA6, PLEKHH3, PLEKHM2, PLPP3, PLPP7, PLPPR3, PLS1, PLXDC1, PLXNA1, PMEL, PMF1, PNPLA7, POLI, PPARA, PPARGC1A, PPFIBP2, PPM1L, PPP1R21, PPP1R37, PPP1R3E, PPP3R1, PRCP, PRKX, PRLR, PROX1, PRR5L, PRSS36, PRX, PRXL2B, PSAP, PSPN, PSTK, PTBP3, PTCH2, PTDSS2, PTGR3, PWWP2B, PXDC1, PYHIN1, RAB18, RAB42, RAB9A, RABEP1, RABGAP1L, RALGPS1, RANBP10, RAP2B, RARRES1, RASGEF1B, RASGRP3, RASL10A, RASSF3, RCVRN, RENBP, REPS2, RGS10, RHPN2, RIMKLB, RIMOC1, RNASEH2B, RNASET2, RNF114, RNF130, RNF135, RNF138, ROR2, RPGRIP1, RPS6KA4, RRAGC, RRAGD, RSAD2, SAMD13, SAMD4A, SAT1, SCAMP1, SCAMP2, SCAPER, SCARB1, SDCBP, SDS, SEC14L1, SELENBP1, SELENOP, SELL, SEMA6C, SEPHS2, SEPTIN9, SERPINF1, SERPINF2, SETD9, SETDB2, SFRP4, SGK1, SGPP2, SH3PXD2A, SH3RF1, SHE, SHLD2, SIDT1, SIGLEC15, SIRT1, SIRT2, SLAIN1, SLC15A3, SLC15A4, SLC17A5, SLC18B1, SLC19A2, SLC1A3, SLC23A2, SLC25A26, SLC26A8, SLC2A13, SLC2A4RG, SLC2A8, SLC30A4, SLC35A4, SLC35D2, SLC35F6, SLC37A4, SLC40A1, SLC45A4, SLC46A1, SLC46A3, SLC47A1, SLC48A1, SLC49A4, SLC66A3, SLC7A8, SMARCA1, SMC6, SMG1, SMIM10L2A, SMPD3, SMYD2, SMYD4, SNX1, SNX18, SNX29, SOCS6, SP3, SPATA7, SPIRE1, SPSB2, SPTBN1, SPTLC3, SRGAP3, SRPX, SSBP2, STAM, STARD9, STK26, STK32C, STK40, STT3A, STX7, SUGCT, SULT1A1, SULT1C2, SVIP, SYT6, TAF4B, TAF6L, TARS3, TBC1D12, TBC1D9B, TBX1, TCN2, TEF, TENT5A, TESK2, TFAP4, TFEB, TGFBR3, THAP9, TIGD4, TIMP2, TIPARP, TLR3, TLR4, TLR7, TM2D2, TMCC1, TMCO6, TMEM123, TMEM126B, TMEM144, TMEM147, TMEM187, TMEM220, TMEM255A, TMEM26, TMEM37, TMEM65, TMEM86A, TMT1A, TNFAIP2, TNFSF18, TOM1L2, TOP3A, TPCN1, TPCN2, TPGS1, TPP1, TPPP3, TPRA1, TPST2, TRAF3IP3, TRIB1, TRIM32, TRIM47, TRIM50, TRIM73, TRMT5, TRPM2, TSHZ1, TSNARE1, TSPAN10, TSPAN4, TTC21A, TTC3, TTC38, TTYH3, TUBB4A, TXNDC16, UBAC2, UCP3, UNC93B1, UROD, USF2, USP36, USP51, VAMP1, VAT1, VAV2, VEGFB, VPS13C, WASHC2A, WDR19, WDR43, WDR44, WDR48, WDR81, WNT2B, WWP1, XKR3, YTHDF3, ZBTB3, ZBTB4, ZBTB41, ZC3H12C, ZDHHC1, ZDHHC14, ZDHHC18, ZDHHC2, ZFHX3, ZFP14, ZFP28, ZFP30, ZFP82, ZFYVE26, ZKSCAN8, ZNF10, ZNF112, ZNF132, ZNF14, ZNF154, ZNF250, ZNF253, ZNF256, ZNF268, ZNF322, ZNF329, ZNF33B, ZNF345, ZNF358, ZNF385C, ZNF418, ZNF420, ZNF433, ZNF470, ZNF493, ZNF496, ZNF501, ZNF516, ZNF529, ZNF532, ZNF540, ZNF549, ZNF550, ZNF566, ZNF570, ZNF572, ZNF582, ZNF583, ZNF589, ZNF595, ZNF607, ZNF615, ZNF616, ZNF626, ZNF630, ZNF644, ZNF688, ZNF70, ZNF704, ZNF737, ZNF763, ZNF766, ZNF768, ZNF774, ZNF785, ZNF835, ZNF836, ZNF84, ZNF843, ZNF91, ZNF93, ZNRF1, ZSCAN18, ZSCAN26, ZXDA, ZZZ3
Column: pnas.2107394119.sd01.xlsx-K-means_clusters-Unnamed_2

Paper: PMC9169908 (part 1 of 2)
